Gene lists read by software from the paper's tables and supplementary files (Rummagene). Names were converted to human gene symbols, whatever the organism studied; row order is not kept.

Genes (9): PGAM4, LDHA, ENO1, GAPDH, ALDOA, HK1, HK2, PDHA1, PFKP
Column: biomedicines-08-00020-s001.xlsx-Table_S2-Table_S2_Expression_of_glycolytic_enzymes_in_biopsies_of_atopic_dermatitis_patients
Caption: Click here for additional data file

Paper: PMC7167934
